Paper: PMC8261504 (part 62 of 183)
Source: Rummagene, which extracts columns of genes from supplementary tables. Genes are given as human symbols even where the study used another organism, and not in the table's order.

Column: ADVS-8-2101458-s013.xlsx-S_Table_8_3_GSE21032-Unnamed_157
Caption: Supporting Table 8.3  Click here for additional data file
Genes (577): ABHD17C, ACADS, ACER2, ACSS1, ACYP1, ADAM19, ADARB2, ADGRG1, ADH4, ADM, ADRA1B, AFAP1L2, AGPAT5, AGXT, AHCTF1, AKAP19, ALAS1, ALB, ALCAM, ALDH1A1, ALDH5A1, ALG3, ANGPTL2, AP3B1, AP3S2, API5, APLP1, APOBEC3B, ARHGEF18, ARID3A, ARID5B, ARIH1, ARL4C, ARLN, ARTN, ATG7, ATL1, ATP10B, ATP11C, ATP9A, ATPAF2, B9D2, BARX1, BDKRB1, BIRC6, BLK, BPIFA3, C19orf12, C21orf58, C3orf52, C4orf46, CA12, CACNA1C, CALHM6, CALU, CAPRIN1, CBR3, CCDC62, CCL4L1, CCNB1, CCNB1IP1, CCNC, CCND3, CCNG2, CCNH, CD34, CD44, CD53, CD7, CD86, CD8B, CDC27, CDCA7, CDCA8, CDK1, CDK2AP2, CENPH, CEP350, CERK, CERT1, CFAP221, CFHR1, CGAS, CHEK1, CHMP4C, CITED2, CKAP2, CLDN7, CLEC2B, CNOT9, COG3, COL1A1, COL4A4, COL4A5, COL7A1, COQ8B, COX11, CPT1A, CPT2, CRCP, CREB1, CREBRF, CSE1L, CTNS, CTRC, CTSH, CUEDC2, CUX2, CXADR, CXCR4, CYB5R2, CYBA, CYSTM1, CYTH4, CYTIP, CYTL1, DBT, DCK, DCTD, DCUN1D3, DCUN1D5, DEFB1, DHCR24, DHX40, DLGAP5, DLK1, DLX1, DNAJB6, DNAJC15, DRC9, DTL, DUSP5, DZIP3, E2F7, EAF1, EBF2, ECE2, ECI1, ECPAS, EDRF1, EGR3, EHF, EIF2AK3, EIF2B3, EIF2S3, EIF5, ELAVL4, ELOVL2, ELOVL6, EPB41L2, EPHA1, EPOR, ERO1A, EVA1A, F2RL3, FAM110B, FAM209B, FAM53C, FBXW7, FCGR2A, FEN1, FGF1, FGFR4, FH, FHL1, FHOD3, FIGNL1, FNBP4, FOXD3, FOXO3, FSTL3, FXYD6, FYN, GADD45A, GALNT1, GAS7, GBA1, GFUS, GGNBP2, GGTA1, GH2, GK, GLB1L2, GLCCI1, GLRX, GMNN, GMPR, GNB5, GON4L, GPD2, GRB7, GRM1, GRTP1, GTPBP2, GUK1, GULP1, H3-3A, H4C9, HAPLN1, HBEGF, HIPK2, HLA-B, HLA-DQA2, HOXA6, HOXA9, HOXC12, HSPA8, HSPA9, IFI35, IFRD1, IGBP1, IGDCC4, IL11RA, IL13RA2, IL18, IL1B, IL1R1, IL27RA, IL5, IL5RA, IL6R, INPP5K, IPO7, IRAG2, IRGM, IRX2, ISCA1, ISG20, ITGAL, ITM2B, JAG1, JAG2, JAM2, JARID2, KATNA1, KATNBL1, KCNJ12, KDM3A, KIFAP3, KIFC1, KLF10, KLF5, KLF9, KLHL20, KLHL25, KMO, KMT5A, KNG1, KPNA2, KRAS, KRT16, LCA5, LCN2, LCP1, LDHA, LIMK1, LNX2, LPGAT1, LRP1, LRPAP1, LSM10, LTA4H, LTBP1, LTBP2, LUM, MACROH2A1, MAD2L2, MAFB, MANEA, MAP1LC3B, MAP3K11, MAP4K4, MAPK3, MAPK6, MAPRE2, MATN2, MBNL3, MCL1, MCM2, MED31, MEIS1, METTL8, MGAT4B, MIIP, MMP20, MMP3, MOGS, MORF4L1, MRPL15, MRPL49, MRPL58, MRPS2, MRPS23, MRPS26, MS4A4A, MSX2, MT1X, MTHFD2, MTX1, MYCN, MYD88, N4BP2L2, NABP1, NAIP, NBEAL1, NDN, NDUFAF4, NDUFV2, NDUFV3, NEDD4, NELL1, NINL, NLGN3, NMNAT2, NOP16, NOP56, NOP58, NOSTRIN, NOTCH4, NOX1, NPY, NRG1, NRP2, NSD2, NTRK3, NUDT5, NUF2, NUP214, NUP35, OASL, OGFRL1, OGG1, OLFML3, OR6C68, OR8D2, ORMDL1, OSBPL2, OTX2, OXCT1, OXTR, PAFAH1B3, PAK1, PARP8, PBX1, PCNA, PDCD4, PDGFRB, PDLIM1, PDZD8, PEX11B, PEX11G, PHLDA2, PI4KB, PIK3R1, PIN4, PINX1, PITPNM2, PITX1, PITX2, PKP2, PLSCR1, PNRC1, PODN, POLE3, POLR1E, POLR1F, POMP, POTEM, PPFIBP1, PPIG, PPP1R15A, PPP1R2, PPP2R1B, PPP2R2C, PPP2R5E, PPT2, PRICKLE1, PRIM2, PRKACA, PRKDC, PROKR2, PROM2, PROS1, PRR9, PSCA, PSG7, PSMA6, PSMB4, PSMD12, PSMD2, PSMD5, PTCH1, PTGER1, PTP4A3, PTPRG, PTTG1, QPRT, RAB11FIP1, RAB11FIP2, RAB22A, RAB23, RAB33A, RAB3B, RAB5IF, RAC1, RACK1, RAG2, RANGAP1, RASGRP2, RBM23, RBM25, RBP4, RBPMS, RCL1, RCOR1, RDH11, RDH16, REV1, REV3L, RFC5, RGMA, RGS20, RHOH, RIOK3, RNF19B, RPA1, RPL18, RPL18A, RPL24, RPL3, RPL39L, RPS16, RPS27A, RSF1, RSRC1, RUBCN, RUNDC3B, RUNX1, S100A10, S100A12, S100A14, SACM1L, SAP18, SAT1, SATB1, SCARB2, SCP2, SCUBE2, SDHA, SEC14L2, SELENOT, SELL, SEMA3E, SERPINB9, SERPINE2, SFMBT1, SFRP5, SHARPIN, SHMT1, SINHCAF, SIVA1, SLC18A3, SLC22A4, SLC25A5, SLC2A3, SLC30A6, SLC5A3, SLC6A8, SMC2, SMOC2, SMOX, SMPD1, SMPDL3B, SMS, SMYD2, SNAPIN, SND1, SNX33, SOCS3, SOCS5, SPDEF, SPHK1, SPRY2, SQLE, SRD5A1, SREBF1, SRSF9, SSB, SSR1, ST8SIA1, STC2, STOM, SUMF1, SUN2, SUPT5H, SYAP1, SYPL2, SYTL2, SYTL3, TACR2, TANK, TBCD, TBL1X, TCEA1, TCEAL4, TCF19, TCF4, TFAP2C, TFEC, TG, TGM2, TGOLN2, TIAL1, TIMELESS, TIMM21, TIMP1, TIMP3, TIPE3, TIPIN, TJP3, TLR2, TM7SF2, TMC6, TMEM187, TMEM38A, TMSB10, TMSB15A, TNFAIP3, TNFSF10, TOP2A, TOP2B, TRABD, TRAK1, TRIAP1, TRIB1, TRIM16, TSC22D1, TTK, TUBA1B, TUBB2A, TUBE1, TUBG1, TUT7, TXNRD3, TYSND1, UBD, UBE2D2, UBE2S, UBQLN2, UCP2, UGCG, USP11, USP15, USP54, VAMP3, VANGL1, VLDLR, VPS13D, VPS26B, WDR54, WLS, WSB2, WWP1, WWTR1, XCL1, XRN1, YBX1, ZBTB20, ZFP36L2, ZMAT3, ZMYND8, ZNF135, ZNF423, ZNF529, ZNF550, ZNF714, ZUP1

Column: ADVS-8-2101458-s013.xlsx-S_Table_8_3_GSE21032-Unnamed_158
Caption: Supporting Table 8.3  Click here for additional data file
Genes (556): AASDHPPT, ABCB1, ABHD6, ABRAXAS2, ABTB2, ACKR3, ACP2, ACSS3, ACTA1, ACTL6B, ACTN4, ACVR2B, ADAM28, ADGRG1, ADNP2, ADORA2B, ADORA3, AHNAK, ALDH1B1, ALG8, ANKRD11, ANP32A, AP1M2, AP1S1, APEX1, ARAP1, ARAP2, ARAP3, ARFGAP1, ARHGAP25, ARHGAP45, ARHGAP8, ARHGEF7, ARL4A, ARX, ASXL1, ATP1B3, ATP2C1, ATP5F1A, ATP5MF, ATP6V0D1, ATXN2, AZGP1, BAALC, BASP1, BCL2L12, BDKRB2, BDNF, BECN1, BKGD, BLMH, BTBD3, BTG2, BTN2A1, BUB1B, C14orf132, C1QTNF4, C3AR1, C3orf52, C6, CACNA1E, CALM2, CAMTA2, CAP1, CASS4, CAV2, CCBE1, CCDC106, CCDC28B, CCL17, CCL5, CCL7, CCNE1, CCNI, CCNT1, CCT2, CCT6A, CD209, CD4, CD44, CD59, CDC42BPA, CDK17, CDK2AP1, CDK2AP2, CDKN1C, CELA1, CELSR1, CEMIP, CENPE, CEP152, CEP162, CHD1, CHN1, CITED2, CKS2, CLDN14, CLDND1, CLEC11A, CLINT1, CLK3, CLK4, CLPX, CNTNAP1, COL1A2, COMT, COPS5, COQ9, COX7A1, COXFA4L3, CPEB3, CPQ, CRCT1, CREG1, CRIPTO, CRK, CSF3R, CSPG5, CSRNP1, CTSS, CX3CL1, CX3CR1, CXCL16, CXCR5, CYB5A, CYB5R2, CYB5R3, CYP1A1, CYP2R1, CYP3A7, CYP51A1, DAPK1, DCN, DDIT4, DDX1, DENND5B, DHX40, DMRT1, DNAI3, DPP8, DRG2, DTL, DUSP4, DUT, DVL1, DYDC1, E2F6, EAF2, EBF3, EFTUD2, EGF, EIF1AX, EIF3A, EIF4G1, ELF4, EMB, EMC1, EMP2, ENO3, ENPP3, ENTPD1, EPOR, EPPK1, EPS8, ERCC8, ETS2, EXO1, EXOC3L2, EXOSC10, FABP3, FADS1, FANCI, FASTKD3, FBLIM1, FBLN1, FBXL14, FDX1, FEN1, FERMT2, FGB, FGF13, FGFR1OP2, FH, FHDC1, FHIP2B, FKBP7, FMN2, FMO2, FNTA, FOS, FOSB, FOXO3, FSCN1, FUCA1, FURIN, FZD1, GADD45A, GALE, GALK1, GALNT12, GALNT17, GATA2, GCHFR, GID8, GJA1, GNAS, GORASP2, GPER1, GRB10, GRM2, GRN, GTF3C4, GUCD1, H2AC14, H3-3B, HAL, HAUS4, HAUS8, HBEGF, HCFC1, HDAC2, HDHD5, HEATR1, HIP1R, HIPK2, HJURP, HK2, HLA-DRB1, HMOX1, HP1BP3, HPGDS, HR, HS6ST3, HSD11B1, HSP90B1, HSPA4, HSPD1, IER3, IGFBP3, IGSF21, IKBKG, IL17RD, IL33, IL33R, IL4R, IL6, IQGAP2, IQGAP3, ITM2A, IVD, JMJD7-PLA2G4B, KALRN, KAT6A, KBTBD3, KCNA1, KCNAB3, KCNJ14, KCNN4, KCTD15, KCTD21, KIF16B, KIF1C, KIF4B, KLF2, KLF3, KLF6, KNTC1, KPNB1, KREMEN2, KRT27, KRT6B, LARP4, LEPR, LIME1, LMOD2, LPL, LRP8, LRRC71, LRTM2, LY6K, LYN, MAP2K6, MBOAT7, MBP, MCC, MCM5, MCM7, MED28, MED30, MED4, MEIOB, MEIS2, MFAP3, MGAT2, MICAL3, MICU2, MIS18A, MLLT10, MLPH, MLST8, MMP2, MMP21, MNT, MPEG1, MPZL3, MRPL13, MRPL3, MRPS2, MSMB, MT2A, MTAP, MVK, MYC, MZB1, NAP1L3, NARF, NARS1, NASP, NAT14, NCAM1, NDEL1, NDFIP1, NDRG2, NDST2, NDUFB11, NDUFB5, NDUFB6, NDUFV2, NEIL2, NFE2, NFIX, NGRN, NLK, NLRC5, NNMT, NOP2, NPL, NPSR1, NR3C1, NR4A1, NUBP1, OBSL1, OGN, OLIG2, OR6Y1, OR8B4, ORAI2, PAQR4, PARP1, PARP4, PCNT, PCOLCE2, PCTP, PDE4B, PDK1, PDK3, PDK4, PDLIM7, PDXDC1, PER1, PERP, PHKA2, PI4K2A, PIK3CG, PIM3, PLAT, PLEKHG2, PLEKHO1, PLIN4, PLK1, PMAIP1, PODXL, POLR3K, PON1, POT1, PPA2, PPARG, PPCS, PPIG, PPP1CA, PPP1CC, PPP1R16A, PPP1R17, PPP2R5D, PRDM2, PRDX1, PRIM1, PRKACA, PRKACB, PRKCB, PRPF4, PRR5L, PSMD13, PSMD6, PSMG4, PSPH, PTGER2, PTGFR, PTH1R, PTN, PVR, RAB11FIP2, RAB27A, RABGGTA, RACGAP1, RAD51, RAD51AP1, RAF1, RAP1GAP2, RAP2C, RARA, RARS1, RASD1, RASGRP3, RB1CC1, RBM12, RCBTB1, RDX, RGS12, RGS2, RHOA, RHOF, RNF123, RNF125, RNF138, RNF7, RPL10A, RPL18A, RPL22, RPL26, RPL27, RPL38, RPL3L, RPLP1, RRM1, RSPH9, RUFY3, S100A3, S100B, SACK1D, SAT1, SCARA3, SDC1, SEMA3F, SEMA5A, SERTAD2, SFN, SFRP4, SH3BGRL, SHMT2, SHROOM2, SLC1A2, SLC22A2, SLC22A23, SLC26A2, SLC27A6, SLC2A3, SLC2A5, SLC35F3, SLC43A1, SLC44A1, SLC9A6, SLPI, SMARCA2, SMC3, SMIM8, SOAT1, SOD2, SPPL2B, SRGAP2, SRI, SRPX, SSR2, ST3GAL2, ST3GAL6, ST6GAL1, STAG2, STRN, STS, STT3A, STX18, SULF2, SYT1, TAC3, TAF1, TAPBPL, TBCA, TCF4, TCTA, TEAD4, TERT, TF, TFAM, TGM2, TIMM8B, TIMP2, TLR3, TLR8, TLX3, TM9SF4, TMEM109, TMEM144, TMEM154, TMEM156, TMEM158, TMEM176B, TMEM266, TMEM51, TMPRSS4, TNFAIP2, TNFAIP6, TNFRSF21, TOP2A, TOR1AIP2, TOR1B, TRA2A, TRAPPC6A, TRIM22, TRIP6, TRMU, TRPC7, TSKU, TSLP, TSPY2, TUBB2B, TUFT1, UBA1, UBA52, UBE2K, UBE2L6, UBL3, UBTD2, UGCG, USP1, USPL1, UTP4, UTS2R, VEGFA, VEGFC, VRK2, WDR47, XIRP2, XPC, XPO5, YKT6, ZBTB20, ZC3H7A, ZCCHC14, ZFAND6, ZFP36L1, ZMAT3, ZNF280C, ZNF431, ZNF503, ZNF571, ZNF750

Column: ADVS-8-2101458-s013.xlsx-S_Table_8_3_GSE21032-Unnamed_159
Caption: Supporting Table 8.3  Click here for additional data file
Genes (555): A2M, ABCF1, ABHD3, ACAD8, ACSL1, ADAM18, AFF4, AKAP1, AKAP10, AKAP11, ALB, ALG9, AMOT, ANAPC5, ANXA4, APAF1, APCS, AQP9, AR, ARF1, ARF3, ARF5, ARF6, ARHGAP5, ARPC5L, ASCL2, ATF1, ATF3, ATOH1, ATP1B1, ATP2B1, ATPAF1, ATXN3, AUH, AVL9, B3GALNT2, BAALC, BACH1, BCL2, BCL6, BET1, BHMT, BIK, BLVRA, BMPER, BPGM, BPTF, BST1, BTF3, BTG1, BTN3A2, BUB1, BUB1B, C1QA, C20orf96, C5, CA14, CALR, CAMK1, CAMKK2, CAPN3, CAV2, CCDC106, CCDC93, CCL2, CCL20, CCN2, CCNB1IP1, CCND1, CCNL1, CCR7, CD300LF, CD79A, CD80, CD9, CDC50B, CDC5L, CDCA7, CDK4, CDKN1A, CDKN3, CDO1, CDT1, CDV3, CENPF, CENPN, CENPU, CEP290, CEP43, CEP72, CERS4, CHCHD2, CKAP2L, CLDN12, CLEC2L, CLIP2, CLVS2, CNOT3, COL18A1, COL4A4, COL9A1, COPS3, CORIN, COX6B2, COX7A1, CPA3, CPA5, CSMD3, CTPS1, CTSB, CTSK, CX3CR1, CXCL10, CXCL12, CXCR4, CYCS, CYP2C9, CYP3A4, DAAM1, DCBLD2, DCTD, DCUN1D3, DDX11, DDX19A, DDX27, DDX39B, DDX3Y, DHFR, DHRS2, DHX9, DIDO1, DIXDC1, DLEC1, DMD, DMP1, DNASE1L2, DNMT3A, DPP6, DPY30, DRD2, DSC2, DUT, DVL3, ECT2, EDN1, EFR3A, EGR1, EIF4E2, EIF5B, EIF6, ENO3, EPB41L2, EPHA5, EPHX2, EPM2AIP1, ERAP1, ERBB3, ERBB4, ETFA, EVI2A, EVI2B, EZH2, FADS1, FAF2, FAM13A, FAM199X, FASN, FBLIM1, FBRSL1, FCGR1A, FCN1, FER, FERMT1, FGD2, FGF3, FGF9, FKBP9, FLII, FLNB, FLVCR1, FLYWCH2, FNDC4, FRMD4A, FRZB, FSAF1, FST, FSTL1, G6PC3, G6PD, GABRB3, GAD1, GADD45B, GALNT10, GAS7, GDF15, GDF7, GFAP, GIMAP6, GLRX2, GMIP, GMPR, GNAT2, GNB4, GOSR2, GPAM, GPR183, GPRC5A, GPX3, GRB2, GRHL1, GRIN3A, GRM3, GRP, GSK3B, GULP1, H2AC6, H3C10, H3C7, HAS3, HAX1, HBB, HBE1, HCFC2, HIBADH, HIGD1A, HMG20B, HNRNPA1, HOXB13, HOXB2, HOXB9, HOXC4, HRAS, HRC, HSF2, HSP90B1, HSPA13, HSPA6, HSPB1, HTR4, HTRA1, IBTK, ICA1, IER3, IER3IP1, IFI44L, IGF1R, IGFBP1, IGFBP4, IGL, IL13RA1, IL1RN, IMMT, IMPACT, INPP4B, IQCE, IRF1, IRF5, ITGA6, KANSL3, KARS1, KCNJ15, KDM2A, KDM3A, KIAA1143, KIF15, KIF23, KIF5B, KLF3, KLHL5, KLRC1, KMO, KRT13, KRTAP5-8, LAMP1, LARP4, LCN2, LCP2, LDAH, LDOC1, LETM1, LFNG, LGALS2, LHB, LIG1, LIMK2, LRBA, LRRC42, LRRC49, LTBP4, LUC7L, LUM, LYN, MAD2L1, MAFB, MAGEA11, MAMDC2, MAP4K3, MAP7, MAPK11, MAPK14, MBD4, MBL2, MC1R, MCM4, MCM7, MDM4, MED14, MEF2A, MEGF9, MIS18A, MLH1, MLLT3, MMD, MMP23B, MMP8, MND1, MNS1, MOGAT2, MPZL2, MRGBP, MSI1, MTMR9, MYCBP, MYD88, MYLIP, MYO1C, MYO5C, NAALADL1, NANOS1, NAPSA, NCAPG, NDFIP2, NDRG4, NDUFA8, NDUFB3, NDUFS4, NEBL, NEDD4, NNMT, NPM1, NR2F1, NRCAM, NRG1, NRXN1, NT5DC2, NUDT9, OLIG2, OPN1SW, OR52E2, OR9G4, OSBPL1A, OSCP1, OSTC, OTUD4, OTUD5, PAK5, PALLD, PARD6G, PASK, PBX1, PCBD2, PCBP2, PCDH7, PCOLCE2, PDCL, PDGFRA, PDLIM1, PDLIM5, PFAS, PGK1, PIF1, PILRB, PIPOX, PITHD1, PITPNC1, PLAC8, PLCL1, PLEKHA6, PLEKHG3, PLEKHH3, PLOD2, PM20D2, PMAIP1, PML, PNN, POLE, POP1, POSTN, PPARGC1B, PPID, PPP2CB, PRIM1, PRKACG, PRKCG, PRKD2, PRMT2, PRTN3, PRX, PSCA, PSME1, PTGER4, PTPN9, RAC1, RAD51AP1, RAF1, RALA, RAP1A, RASGRP1, RASSF9, RB1, RBM14, RBM47, REEP5, RFC2, RFC3, RGS5, RHOB, RIPK4, RNF103, RNF139, RNF149, RNF40, ROR1, RPL10L, RPL13, RPL27, RPL3, RPL36A, RPL4, RUNX3, RYK, S100A8, SAA1, SAR1A, SCUBE2, SDC1, SDC4, SDCBP2, SECISBP2L, SEMA3A, SEMA3G, SEMA7A, SERPINF1, SERPING1, SESN2, SESN3, SFN, SFXN2, SH3BP4, SH3GL1, SHARPIN, SHC1, SIPA1L1, SKA1, SLC16A1, SLC19A2, SLC25A11, SLC29A1, SLC35D2, SLC39A11, SLC49A3, SLC5A5, SLPI, SMAD2, SMAD7, SNAP25, SNX9, SOCS7, SPEG, SPMAP1, SPP1, SPRED2, SPTBN1, SRD5A3, SRGAP2, SRPX2, SRRT, SRSF11, SRSF2, SRSF8, SSBP2, SSR3, ST8SIA6, STAMBPL1, STMN1, SUB1, SUPT16H, TACR1, TAF1, TAF4, TAGLN, TBC1D2B, TCF12, TFRC, TGM2, TIA1, TICRR, TIGAR, TLE3, TLR6, TM4SF18, TM7SF2, TMBIM4, TMEM106A, TMEM38B, TMOD1, TMPO, TNK2, TNNT1, TOP2A, TRAF3IP2, TSC22D4, TSPAN1, TSPAN13, TSPAN14, TSPO2, TSR3, TTC12, TUBA3C, TUBB6, TUFT1, TUT7, TYMS, TYRO3, TYSND1, UBA7, UBE2B, UBE2D4, UBE2O, UGDH, ULK1, UNG, URI1, USP34, VAMP4, VEGFA, VIM, WDR11, WDR82, WDR83OS, WIPI1, WSB1, XDH, YAF2, YIF1A, YJU2, ZC3H12A, ZC3H18, ZNF174, ZNF175, ZNF267, ZNF510, ZNF589, ZNF736, ZNF738

Column: ADVS-8-2101458-s013.xlsx-S_Table_8_3_GSE21032-Unnamed_160
Caption: Supporting Table 8.3  Click here for additional data file
Genes (558): ABCB1, ABCF1, ABCG2, ACADL, ACAN, ACP5, ACSL3, ACSM3, ACTR2, ACVR2A, ADAMTS4, ADAMTSL3, ADCY1, ADGRA2, AGO2, AKAP12, AKR1B10, AKT1, ALDH5A1, ANAPC7, ANKRD13A, ANP32A, ANP32E, ANXA1, ANXA2, AP1S2, AP5Z1, APPL2, ARAP2, AREG, AREL1, ARHGAP35, ARHGDIA, ARHGEF4, ARHGEF40, ARIH1, ARPP19, ARSJ, AS3MT, ASPH, ATAD2B, ATL3, ATP5MJ, ATRNL1, AURKA, AVPI1, BIN1, BIRC3, BMPR2, BRAF, BSDC1, BSG, BUB1, BUB1B, C1QA, C4A, CA3, CADPS2, CALM2, CALU, CARD10, CASP1, CBARP, CBLL1, CBS, CCDC184, CCDC47, CCL5, CCRL2, CD2, CD200R1, CD274, CD36, CD44, CDC34, CDC42BPA, CDC6, CDC7, CDK5R1, CDKN1B, CDKN2B, CDKN3, CDON, CELSR2, CENPE, CERS2, CETN2, CFAP20, CFB, CFI, CHAF1A, CHI3L2, CHIC2, CHORDC1, CHST2, CHST5, CIAO1, CIMIP1, CISD1, CIZ1, CKS1B, CLDN4, CLPB, CNTN6, COL12A1, COL6A2, COX4I2, COX6A1, CPM, CRAMP1, CRBN, CRMP1, CRYBA4, CSF2RB, CSRNP2, CSTA, CTPS1, CTSD, CTSH, CUL2, CXCL11, CXCR3, CXCR4, CYP3A4, CYP46A1, DAP3, DCPH1, DCUN1D1, DDAH2, DDIT3, DDR1, DGCR2, DHX9, DNAJB9, DNAJC8, DOCK1, DUSP5, DYM, DYNLT2B, DYNLT3, DYRK2, EDNRA, EEF1A2, EFCAB6, EFHD1, EFTUD2, EGR1, EIF4EBP2, EIF4G2, ELOVL2, EML4, ENO2, ERCC2, ERCC6L, ERLIN2, ETHE1, ETV7, EVA1C, EXOSC2, EXOSC4, EZH2, F13A1, F13B, F2R, F8A1, FAM107B, FAN1, FARSA, FGFR1, FGFR2, FIGNL1, FLRT2, FOXC2, FOXO1, FOXO3, FXN, FYN, FZD8, GABRA2, GABRB1, GABRP, GADD45B, GALNT17, GCA, GCC2, GDF15, GDNF, GEMIN5, GFER, GFOD1, GK, GMFG, GNAI2, GNB4, GOLM1, GPAA1, GPR171, GPRASP3, GPRC5A, GRIA2, GRM4, GRWD1, GTPBP10, GULP1, H2AC16, H2AC4, H2AX, HABP2, HAMP, HAO2, HBB, HBD, HELLS, HELZ, HERC4, HES1, HGF, HIP1, HLA-DQA1, HMGCS1, HNRNPA1, HNRNPC, HOPX, HOXA5, HOXB7, HOXC8, HPD, HPGD, HPRT1, HRAS, HRH1, HSDL2, HSPB1, HSPD1, HSPE1, IDE, IDH3B, IFIT1, IFIT3, IFNGR1, IGSF1, IKZF2, IL24, IL4R, IL5RA, IMPA2, INPP5J, IPO4, IPO8, IQSEC3, IRF9, IRX5, ITGA6, ITGB2, JAG2, JAKMIP1, JUN, KANK1, KANK2, KCNH2, KCNJ16, KCNJ8, KDM5D, KHNYN, KLF5, KLF8, KLHL9, KMO, KRR1, LAMC1, LATS2, LDLR, LHCGR, LHFPL1, LIFR, LMNA, LMO3, LMO4, LMTK1, LOX, LPGAT1, LPIN1, LRRC1, LYN, LZTFL1, MAF1, MAGOH, MAP3K8, MAP7, MAPK10, MARCKSL1, MDM2, MDM4, MED15, MED21, MEF2C, MFGE8, MKNK1, MMP2, MMP24, MRFAP1L1, MT1G, MTHFD1, MYO10, NAPSA, NBN, NCAPG, NCBP2, NCEH1, NDUFA8, NDUFB7, NEDD9, NEK7, NFIL3, NFKB2, NFYB, NHSL1, NIP7, NME3, NOCT, NOG, NOP56, NPEPPS, NPFFR1, NSD2, NT5C1B, NTAQ1, NUDT11, NUP133, NUP43, NXPH1, OAZ2, OCIAD1, OGDH, OGDHL, OGN, OGT, OPRM1, OR10A4, OR52J3, ORM1, ORMDL1, OTP, OTULINL, P2RY12, PATJ, PCDH9, PCF11, PCP4, PDE4A, PDS5A, PDSS2, PECR, PELI3, PEMT, PEX3, PGM2L1, PHF13, PIK3CA, PILRB, PIN1, PKIA, PKP1, PLA2G6, PLCB4, PLCD1, PLEKHH1, PLIN5, PLVAP, PM20D1, PMP22, POLE, POLR3E, POMT2, POPDC2, POU2AF2, POU4F1, PPA1, PPIF, PPP2R5C, PRADC1, PRCC, PRDX1, PRKAB2, PRKCA, PRKCH, PRKCSH, PRMT5, PSMC3IP, PSME2, PTAR1, PTK2, PTPN3, PTPRF, PUDP, PUS10, QTGAL, RAB27B, RAB2A, RAD51C, RALB, RARRES1, RBM12B, RBM38, RBX1, RER1, RFC2, RFFL, RFTN2, RGS12, RGS16, RHOB, RHOC, RIBC1, RIPK4, RMND5B, RNF4, RPL14, RPL30, RPL5, RPRM, RSAD2, RSL24D1, RUBCN, RXRB, S100A6, SAP18, SCHIP1, SEC13, SEC22B, SEH1L, SELENOP, SEMA4A, SERBP1, SERPINE2, SERPINF1, SF3A1, SGCD, SH3BGRL, SH3KBP1, SIRPA, SIVA1, SLA, SLC11A2, SLC16A1, SLC23A2, SLC24A1, SLC25A24, SLC25A36, SLC36A1, SLC39A3, SLC6A1, SLC9A1, SLCO5A1, SMCO4, SMS, SNRPD1, SNRPN, SNX10, SOAT1, SOCS6, SOS1, SP110, SPINK2, SPINK5, SPINT1, SPON1, SPP1, SPTLC2, SREBF2, SRGN, SRPK2, SSBP2, SSR1, SSR4, STAM2, STARD6, STAT3, STEAP2, STXBP2, SUB1, SUCLA2, SYT14, SYT15, TACR3, TAF4B, TAOK1, TAP1, TASOR2, TAX1BP3, TBL1X, TBL1XR1, TCF4, TCFL5, TDG, TDRD7, TEP1, TFEC, TGFBI, TIA1, TIMM10, TIMM9, TIMP2, TKTL1, TMCC1, TMEFF2, TMEM248, TMEM72, TNC, TNFRSF11A, TOMM22, TPD52L1, TPRG1L, TRA2B, TRHR, TRIM16, TRIO, TRO, TRPM1, TSPAN3, TUBB4A, TUSC3, UBASH3B, UBC, UBE2A, UBE2J1, UBE2S, UNC5CL, UNG, UPF1, URI1, UROS, USP10, USP14, USP21, VCPKMT, VEGFC, VEGFD, VPS36, VWA1, WNT1, WWP1, XPO1, XRCC5, YIPF6, YWHAZ, ZBTB45, ZC3H4, ZCCHC10, ZFPM1, ZNF3, ZNF391, ZNF493, ZNF546, ZNF593, ZNF618, ZNF638, ZYX

Column: ADVS-8-2101458-s013.xlsx-S_Table_8_3_GSE21032-Unnamed_161
Caption: Supporting Table 8.3  Click here for additional data file
Genes (549): ABCF2, ACAA1, ACAD9, ACADL, ACLY, ACOT9, ACSL4, ACVR1B, ADAM12, ADAMTS9, ADAMTSL2, ADGRB3, AGO1, AKNA, AKR1B1, AKR1C1, ALDH1A3, ALDOC, AMY1A, ANAPC11, ANKH, ANKRD17, ANKRD40, ANXA1, ANXA11, AP3B2, AP4S1, APLP1, APRT, ARHGAP15, ARHGAP24, ARHGAP32, ARMCX1, ARNT, ARSI, ASPRV1, ASS1, ATP10D, ATP6V0E1, ATRX, AUTS2, B2M, B3GALT1, BAALC, BACC1, BAZ1A, BCL11B, BDH1, BLM, BLMH, BRF1, BRSK2, BTG1, C16orf54, C3AR1, C5orf24, C6orf120, CA2, CACTIN, CALU, CASZ1, CAV2, CCL14, CCL16, CCL27, CCL3L3, CCND1, CCT7, CD24, CD244, CD2AP, CD34, CD53, CD82, CDC20, CDC27, CDC42EP3, CDH16, CDK1, CDK11A, CDK2, CDK5RAP2, CDON, CELA1, CENPW, CFAP210, CFB, CGNL1, CHCHD4, CHFR, CKAP5, CLCF1, CLDN1, CLIP3, COL14A1, COPZ1, COQ7, CPM, CPNE9, CR2, CSGALNACT1, CSGALNACT2, CSTB, CTC1, CUL7, CX3CR1, CXCL12, CXCL8, CXCR5, CYBB, CYP19A1, CYP26A1, CYP2C19, CYP2F1, DBT, DCAF8, DDHD2, DDR1, DEFB103B, DEPDC5, DHX8, DIPK1A, DLGAP5, DMC1, DMPK, DNAJA1, DNAJC1, DNHD1, DOCK6, DRC4, DROSHA, DUSP23, DUSP4, DYNC1I2, EGR1, EIF4G1, ELF3, ELMO3, EMC9, ENO1, ENO2, ESPL1, EXOC5, F8A1, FABP5, FAM3C, FAM81A, FANCA, FANCG, FAT1, FAXC, FBXL4, FBXL5, FBXO21, FBXO42, FERMT2, FGF3, FGFR3, FKBP11, FKBP5, FLT3LG, FNDC3B, FOXN3, FTL, FUNDC1, GALR2, GATA1, GATA3, GBGT1, GEM, GIMAP6, GNA11, GOSR1, GPHN, GPM6B, GPR107, GPR137B, GPX1, GRAMD4, GRAP, GRHL2, GRIN3B, GRM6, GZF1, H2AC18, H2AJ, H2AX, H2BC21, HAGH, HAMP, HAUS6, HBE1, HBS1L, HCLS1, HERPUD1, HGFAC, HIF1A, HIP1, HIRA, HK2, HLA-DMA, HMOX1, HNRNPM, HOXB6, HOXC10, HOXC11, HOXD1, HP, HPN, HTT, HUS1, HVCN1, ID2, IDH2, IFT74, IGFBP3, IGFBP4, IGL, IGSF1, IL1R1, IL1RAP, IL24, ISCU, ISG20, ITGAE, ITGAL, ITGAM, JCHAIN, KANSL2, KCNJ5, KCNK1, KCTD2, KDELR1, KDELR3, KDM4B, KIF15, KIF18A, KIF2C, KLRG1, KMO, KRTCAP3, L3MBTL3, LAMB3, LAMC1, LAMP3, LARGE1, LARS1, LDOC1, LEMD3, LIFR, LIG4, LIPC, LMO4, LPCAT1, LPP, LRP4, LYPLAL1, MAFA, MAFF, MAFG, MAGEC2, MAGED1, MALL, MAP2K7, MAP3K12, MAP4, MAPK1, MAPK8, MBD1, MBIP, MCM2, MCM7, MCTP1, MDK, MED23, METAP1, METTL15, MGA, MINDY2, MIS18BP1, MMP12, MMP25, MPEG1, MPI, MPO, MPP3, MRPL11, MRPL17, MRPL9, MSANTD1, MSH6, MT1X, MTHFD2, MVP, MYB, MYH8, MYL9, MYO1D, NAA35, NACAD, NAGPA, NCAPG, NCAPH2, NCF2, NCKAP1, NDUFAF1, NDUFAF4, NDUFB8, NDUFS1, NDUFS4, NDUFV1, NEIL3, NEK4, NFIB, NFKB2, NKAIN1, NLGN4X, NOP58, NPS, NPTX2, NQO1, NRAS, NREP, NSMCE4A, NTHL1, NUAK1, NUDT3, NUMA1, NUP155, NUP210, OGT, OMD, OR4L1, OR4N4, OR5D16, PACSIN2, PAG1, PALLD, PARP1, PC, PCDH10, PCDH9, PCOLCE, PDE2A, PDE9A, PDLIM5, PEA15, PEX12, PHF19, PHLDA3, PHOSPHO2, PI3, PIK3R1, PITX3, PKP3, PLA2G2A, PLA2G2E, PLAAT3, PLBD1, PLD1, PLEKHA2, PLIN2, PLPBP, PLPP3, PLPPR5, PNN, POLG, POLR1E, POLR3G, PPCDC, PPL, PPOX, PPP1R3C, PROX1, PRR15L, PSG7, PSME4, PSPH, PTGIS, PTGS1, PTP4A3, RAB22A, RAB31, RAB3A, RAB3GAP2, RAB5A, RAB6A, RAB6B, RACGAP1, RAD21, RAD51C, RALGDS, RALY, RANBP1, RAPGEFL1, RARS1, RASA1, RASA4, RBBP6, RBFOX1, REXO2, RGS2, RND1, RNF10, RNF170, RPA3, RPL10, RPL23, RPL27A, RPL37, RPL6, RPL7, RPS6KA5, RRM2, RUNDC3A, RUNX1T1, RYR2, S100A13, S100A2, S100A4, S100P, SAC3D1, SAMD4A, SARS2, SATB1, SCD, SCG5, SCYL3, SDC3, SEC61B, SELE, SEMA4B, SEMA6D, SENP1, SERF2, SERPINA1, SERPINA6, SERPINF2, SERPINI1, SESN3, SETD5, SFN, SFRP1, SGK1, SGSH, SH2B3, SIVA1, SKIC8, SLAIN2, SLC1A4, SLC25A19, SLC27A3, SLC31A2, SLC35B2, SLC35G2, SLC38A7, SLC39A2, SLC6A2, SLC7A1, SLC9A2, SMAD3, SMPDL3A, SNRNP40, SOCS1, SON, SPDL1, SPPL2A, SPRYD7, SPSB3, SRGAP1, SRM, SRSF3, SRSF4, SRSF7, SSTR5, ST13, ST8SIA4, STAMBPL1, STMP1, STX1A, STXBP3, SUCLG1, SUSD3, TAF1B, TAF5, TARP, TBL1XR1, TBXA2R, TCEAL9, TCF7L1, TCIM, TDRP, TENT5A, TEX12, TEX14, TFAP2B, TGFBR2, THEMIS2, TIMM10B, TKT, TLE5, TM4SF4, TMC8, TMED5, TMEM50A, TMX4, TNPO2, TOX3, TP53, TP53I3, TPM2, TRAPPC6A, TRIM22, TRIM33, TRIM69, TRMT1L, TSKU, TUBA3C, TUBB2B, TUT4, TXLNB, UACA, UBE2B, UBE2V2, UBE2W, UPP1, USP1, USP3, VAV3, VGLL4, VKORC1L1, VSX2, VTCN1, WDHD1, WNT3, YAP1, YPEL5, YTHDF1, YWHAG, YWHAQ, ZBTB48, ZCCHC2, ZFYVE16, ZMYM4, ZNF277, ZNF280D, ZNF319, ZNF358, ZNF429

Column: ADVS-8-2101458-s013.xlsx-S_Table_8_3_GSE21032-Unnamed_162
Caption: Supporting Table 8.3  Click here for additional data file
Genes (544): ABCA4, ABCC5, ABCD3, ABHD3, ACAA2, ACACA, ACD, ACSM5, ACTA2, ACTL8, ACVR1, ADAMTS1, ADCY9, ADGRF3, ADISSP, ADRB3, AGR3, AGXT, AKR1B10, ALAD, ALG5, ANXA11, ANXA3, AOAH, APOC4, APOE, APOLD1, ARFGAP2, ARHGAP45, ARHGDIG, ARHGEF10L, ARHGEF3, ARID5A, ARPC2, ART5, ARVCF, ASCL1, ASF1B, ATP1B1, ATP6V1C1, ATP7A, AUH, B4GALT1, BARX1, BCAT1, BCCIP, BCL2L11, BCL2L13, BCL2L15, BCOR, BDNF, BIRC5, BRMS1, BTBD3, BTLA, BUB3, C1QTNF6, C6orf141, C7orf57, CA5B, CANT1, CASK, CASP4, CAT, CBFB, CCDC69, CCDC77, CCDC81, CCL16, CCL19, CCN1, CCNG2, CCR9, CD300LF, CD3E, CDC14A, CDK2, CDON, CELA2A, CENPF, CENPN, CFDP1, CHD9, CHST4, CKS2, CLIP4, CLK3, CLK4, CLSTN2, CNOT4, CNOT9, COBL, COL13A1, COL4A5, COPB2, CPA3, CREB1, CRY1, CSTA, CTNND2, CTSD, CYP1B1, CYP2J2, CYTH4, DCDC2, DDX17, DDX23, DDX39A, DENND3, DIABLO, DIP2B, DLEU7, DNAAF2, DPYSL2, DYNC1I1, DYSF, ECI2, ECM2, EDAR, EEF1E1, EFHD1, EHBP1L1, EHD1, EIF1B, EIF5A, ELP2, EMCN, EML2, ENC1, ENOPH1, ENPP4, EPX, ERBB2, ERCC6L, ERO1A, ESF1, ETFDH, ETV5, EXOC4, EXOSC7, EZH2, FABP1, FADD, FAM177A1, FARSA, FBL, FBXL14, FBXO21, FCAR, FCRL3, FGF7, FIRRM, FKBP15, FKBP1A, FLII, FMN1, FOSB, FOXD4L4, FRMD6, FST, FUCA1, FUNDC1, GASK1B, GATA6, GATD3, GDF11, GDF3, GGCT, GINS2, GLDC, GLYR1, GMFB, GNA12, GNAS, GNAZ, GOLGA8H, GP9, GPN3, GPX3, GPX4, GRK3, GRM3, GRM7, GRN, GSN, GSPT1, GSTM3, GTF2H4, GUCY1A1, GZMA, H2AC20, H2AX, HADHA, HAL, HAUS5, HBG2, HEATR9, HERC1, HES6, HFE, HHIP, HIF3A, HLA-DRB1, HMG20B, HMGCS1, HNMT, HNRNPA1, HNRNPD, HNRNPM, HOMER1, HSPH1, IDH2, IDH3G, IFI35, IGF2BP3, IGFBP5, IGLL1, IKBKG, IL18R1, IL6, IMPACT, INTS6, IRAG2, IRAK1, ISG15, ITCH, ITGA6, IZUMO4, JAK2, KAT6A, KCNJ4, KCNK2, KDM2B, KIAA0319L, KIF20A, KIF23, KIF3B, KIN, KLHDC3, KLHL5, KLRF1, KRCC1, KRR1, KRT7, KYNU, L1CAM, LBR, LCK, LCP1, LEP, LGALS3, LGR4, LIG4, LIMCH1, LIMK1, LIN28A, LIPG, LPCAT1, LRP11, LRRC23, LSAMP, LSM2, LSP1, LYPD1, LYPD3, LYPLA1, LYST, LZTS2, MAF, MAFB, MANBA, MAOA, MAP1A, MAP3K11, MAP3K8, MAPK1, MAPKAPK2, MAS1, MATR3, MC1R, MCM3, MCM6, ME3, MED13L, MED17, METTL23, MFSD2A, MGLL, MICAL1, MID1, MINDY1, MKI67, MMP26, MOB3A, MPC1, MPHOSPH6, MRM2, MRPL49, MT1HL1, MT1X, MTARC1, MTMR3, MYOM3, NAALAD2, NACC2, NASP, NBPF11, NDRG1, NDUFB2, NDUFB8, NEDD4L, NFAT5, NFATC3, NFYB, NID2, NLRC5, NME4, NMT1, NNT, NOL8, NOP56, NPTXR, NR2F2, NTF3, NUP133, NUP88, OARD1, OBSL1, OCIAD1, OR10A7, OR2Z1, OR4K1, OTOP2, OTUB1, PAPSS2, PBX3, PCBP4, PCM1, PDGFC, PDIA3, PDLIM5, PDS5B, PEG3, PELI1, PES1, PF4, PGAP1, PGLYRP1, PGR, PHC2, PHF8, PHKA2, PHOX2B, PICALM, PIK3IP1, PILRB, PIP5K1A, PITPNA, PJA1, PLA2G10, PLA2G3, PLAC8, PLCL1, PLCXD2, PLEKHF1, PMEPA1, PMM1, PNP, POMGNT1, PPFIA1, PPIE, PPIG, PPP2R5E, PPY, PRAG1, PRELID1, PRKAR2B, PRPS1, PRPS1L1, PRSS2, PSMD10, PTHLH, PTPRF, PXK, PYCR1, RAB1A, RAB2A, RAB5A, RAB5B, RAB5IF, RAD9A, RAN, RAP1A, RBPMS, RFFL, RFNG, RGS2, RNF5, RPL28, RPL7, RPS15A, RSRC1, RTN1, RTN4R, RUBCN, RUBCNL, RUNX1, S100Z, SCD, SCLY, SCN1B, SDCBP, SDF2L1, SEMA3C, SEMA4C, SEMA5A, SEMA6A, SEPHS2, SERPINB2, SERPINE2, SH2D3C, SH3BGRL, SHKBP1, SHMT2, SIGIRR, SKP2, SLAMF8, SLBP, SLC10A3, SLC12A2, SLC23A2, SLC27A6, SLC2A8, SLC39A6, SLC40A1, SLC6A3, SLC9A2, SLFN5, SMAP1, SMARCB1, SMC1A, SMIM15, SNAPC1, SNRPE, SOX17, SPECC1, SRSF6, SSX2IP, ST3GAL6, STAB1, STAT4, STAT5B, STEAP3, STIL, STK24, STMN4, STX6, STXBP1, SUCLG1, SUMO2, SUV39H1, SYBU, SYNCRIP, SYNE1, SYNM, SYT11, SYT9, TAF1B, TAF6, TAF9, TALDO1, TASOR2, TAX1BP1, TBCEL, TBL3, TBP, TCF12, TCF3, TEAD2, TECR, TESC, TFF1, TFF3, TFPI, TFRC, TGFB2, TGM2, TLE2, TLE5, TLX3, TMCO2, TMEM70, TMEM94, TNC, TNFAIP2, TNPO1, TOMM70, TRAT1, TRH, TRIP10, TRPT1, TSLIG3A, TSLP, TSPAN3, TSPOAP1, TSPYL2, TTYH1, TUBA3D, TUBB, TUG1, TXNDC17, TXNRD1, TYW1, UBE2D1, UBE2Q2, UBL4A, UPF1, UQCRC1, UTRN, VOPP1, VPS37C, VPS41, WBP2NL, WEE1, WNK3, WNT7A, XBP1, XIAP, XPC, XRRA1, YES1, ZC3H15, ZCCHC10, ZEB2, ZFR2, ZKSCAN8, ZNF124, ZNF550, ZNF574, ZNF623, ZNF638, ZNF878, ZRANB2, ZYX

Column: ADVS-8-2101458-s013.xlsx-S_Table_8_3_GSE21032-Unnamed_163
Caption: Supporting Table 8.3  Click here for additional data file
Genes (546): ABAT, ABCC3, ACADL, ACADSB, ACP3, ACTR2, ACVRL1, ADORA2B, ADSS2, AFTPH, AGT, AK1, AK2, AKAP1, AKAP10, ALDH18A1, ALDH1B1, ALDH4A1, ALDOC, ALPL, ANKRD6, ANP32E, ANXA6, AP1M1, AP2S1, APOC1, APOD, ARFGEF1, ARHGAP25, ARHGEF17, ARID1B, ATG9A, ATP2C1, B3GALNT2, BARD1, BBIP1, BCCIP, BCL3, BEND3, BGN, BICD1, BIRC2, BSCL2, BST1, BUD31, C14orf119, C15orf61, C1RL, C21orf91, C3orf70, C6orf89, C9, CALCOCO2, CALML5, CAPRIN1, CARD9, CBLB, CCDC126, CCDC60, CCDC71L, CCL20, CCND1, CCND2, CCND3, CCR7, CCR9, CCT3, CCT5, CCT8, CD19, CD59, CD9, CDC26, CDC7, CDCA5, CDH2, CDKN3, CENATAC, CENPU, CEP170B, CEP55, CETN2, CFAP298, CFB, CFLAR, CGRRF1, CHD4, CHMP7, CIDEC, CISD1, CLDN3, CNOT8, COA8, COPZ2, COX11, COX6A1, CPAP, CPEB2, CPT2, CRAT, CRHBP, CRYBA4, CSGALNACT1, CSRNP2, CST6, CTNND1, CXCL2, CYB561A3, CYC1, CYP1A1, CYP26B1, CYP4F11, CYTH3, DAPK1, DCAF4, DCAF7, DCXR, DDIT4, DDX27, DEAF1, DEFB135, DIO3, DNAJB1, DNAJB6, DNAJC7, DOK4, DPYSL2, DRAP1, DRC9, DST, DYNC1LI2, EAF2, ECRG4, EDEM3, EFEMP1, EIF3B, ELF2, ELMO2, ELOVL5, ELOVL6, ENPP4, EPAS1, EPB41, EPB41L3, EPB41L4B, EPHA2, EPS8, ESM1, ETV5, EVL, EXOC5, EZH2, F10, F2, F2R, FAAH, FABP5, FADD, FAM111A, FAM168A, FAM91A1, FBL, FBN1, FBXL2, FCER1G, FDX1, FERMT2, FGFBP3, FGFR1, FKBP1A, FMO4, FRMD5, FYB1, FYN, FZD2, FZD8, GABRB3, GALNS, GBX1, GCLM, GFUS, GMFG, GMNN, GNB1, GOLGA4, GOT1, GPC4, GPI, GRK6, GRM8, GRSF1, GSK3A, GTSE1, HADHB, HARS1, HCCS, HDAC1, HDAC2, HIPK1, HIRA, HLA-E, HNF4A, HNMT, HNRNPAB, HNRNPD, HNRNPU, HOOK2, HOXB3, HOXB8, HOXB9, HRAS, HRNR, HSBP1, HSP90AB1, HSPA1B, IFIT3, IFITM1, IFT27, IGF1, IGF1R, IGFBP7, IL13RA1, IL27RA, IL6ST, IMP3, ING3, INHBB, INSM1, IPO7, IRF9, IRX3, ITM2B, ITPA, JADE1, JAK1, JARID2, JUNB, KAT6B, KCND3, KCNJ2, KCNK2, KCNK3, KCNS3, KIAA2013, KIF4A, KIR2DL2, KNG1, KNL1, KTN1, LAMB2, LAMP2, LAT2, LDB2, LILRB3, LMO7, LPAR6, LRCH1, LRG1, LRRC8E, LSR, LTBP2, LY86, LYPLAL1, MAD2L2, MAF1, MAFB, MAGED1, MALL, MAP3K2, MAP4K4, MAPK13, MAPK3, MC2R, MC5R, MCF2L, MDN1, MED12, MED26, MEOX2, MFAP2, MGST2, MICOS13, MIDN, MIS18BP1, MMD, MMP27, MPRIP, MRC2, MSH6, MSL2, MSLN, MT1H, MTCH1, MTCL1, MTHFD1, MTMR6, MXD1, MYADM, MYOZ3, NAB2, NANOS3, NAV1, NCAPG2, NCOA7, NDE1, NDUFAF7, NDUFS6, NECAB1, NECAP1, NEK2, NEMP1, NFIA, NICOL1, NKG7, NME4, NNAT, NR2C2AP, NR4A2, NREP, NRG1, NRG4, NT5C3B, NUF2, NUP155, NUP62CL, NUP93, OAS1, OLR1, ONECUT3, OR10H5, OR4D6, OR4Q3, OSTF1, OTX2, OXLD1, PAGR1, PARP3, PBK, PBRM1, PCNX4, PCOLCE, PDE7B, PDHX, PDK1, PDPN, PELI1, PFDN5, PFKL, PGBD1, PGM2L1, PGRMC1, PI3, PIERCE1, PIK3R2, PIK3R5, PLAC1, PLAUR, PLCB4, PLD2, PLEC, PLEK2, PLEKHF1, PLXND1, PNPLA3, POLR3K, POSTN, PPARA, PPAT, PPFIA2, PPM1K, PPP2R3A, PPP3CA, PPP4R3A, PRDX3, PRODH, PRPS2, PRRX1, PRXL2B, PSMC6, PTGS1, PTPRD, PTPRE, PTPRF, PTRH2, PTX3, PVALB, PXDN, PYGO1, RAB27A, RAB5B, RABEP2, RAP2A, RAPGEF2, RASGRF1, RASGRF2, RASGRP2, RBBP6, RBM6, RCAN1, RCC1, RECQL, REEP5, RFX7, RHOG, RIOK3, RNF130, RNF144B, RNF25, RPL28, RPL29, RPL39L, RPL7, RPL7A, RPS25, RPS6KA1, RREB1, RRM1, RSF1, RTCB, RUNX1, S100A11, S100A13, SAMD4A, SAMD5, SCAF11, SCD, SDC2, SEL1L3, SEMA4B, SEMA4D, SEMA7A, SERINC2, SERPINB6, SERPINE1, SEZ6L, SFRP1, SHCBP1, SHOX2, SHROOM3, SHTN1, SIAH2, SIVA1, SLC11A2, SLC12A8, SLC16A1, SLC18B1, SLC20A1, SLC20A2, SLC25A31, SLC40A1, SLC66A3, SLC6A6, SLCO4C1, SMAD1, SMAD5, SMC2, SMIM15, SMURF2, SNRPD1, SNX12, SOD3, SOS2, SP140L, SPAST, SPATS2L, SPN, SRSF2, SSR1, SSU72, ST8SIA4, STARD10, STRA6, STXBP1, SUGCT, SYCP2, SYF2, SYPL1, TACC1, TAF1D, TAF9, TCN2, TDRP, TEX9, TFRC, TK1, TKFC, TM4SF1, TM4SF18, TMC6, TMEFF2, TMEM130, TMEM33, TMEM42, TMEM54, TMEM65, TMPRSS3, TNFSF10, TOB2, TOM1L1, TOP1, TP53INP2, TRAIP, TRHR, TRIM13, TRIM33, TRIM36, TSFM, TSLIG2, TSPAN4, TSPAN6, TSPO, TUBB4B, TUFT1, TXLNG, UBA52, UBE2D1, UBE2D2, UBE2U, UCK2, UHRF1, ULK1, UNC13C, UPK2, UPP1, UTP18, VAMP2, VEGFA, VEGFD, VPS16, WAC, WARS1, WDR1, XPA, YBX1, ZFAND1, ZFYVE21, ZMAT3, ZMYND19, ZNF106, ZNF3, ZNF302, ZNF366, ZNF384, ZNF395, ZNHIT3, ZYG11B
